Source: Rummagene, which extracts columns of genes from supplementary tables. Genes are given as human symbols even where the study used another organism, and not in the table's order.

Genes (24): ACYP1 ADAM9 ADA2 ACTN4 ADAM22 ACTA2 ACRV1 ACSL1 ACY3 ACRBP ACP6 ACP5 ACHE ACOX1 ADAM23 ADAM12 ACP1 ADAM15 ADA ACTN2 ACY1 ACVRL1 ADAM8 ACOT13
Column: JAH3-15-e050850-s002.pdf-132-ACE2

Genes (24): ADGRE1 ADAMTSL2 ADAMTS8 ADGRD1 ADGRF5 ADAMTSL5 ADAMTS15 ADAMTS4 ADAMTS16 ADGRG2 ADM ADH4 ADGRE2 ADD1 ADGRG1 ADCYAP1R1 ADAMTSL4 ADH1B ADAMTS13 ADIPOQ ADRA2A ADGRV1 ADGRB3 ADGRE5
Column: JAH3-15-e050850-s002.pdf-133-ADAMTS1

Genes (24): AHSG AHSA1 AKAP12 AIDA AGR2 AKR1B1 AGER AGR3 AIFM1 AGRN AHSP AFM AIF1 AHNAK AGBL2 AGT AFP AGRP AGXT AIF1L AHCY AK2 AK1 AHNAK2
Column: JAH3-15-e050850-s002.pdf-134-AFAP1

Genes (23): ALDH5A1 ALCAM AKT3 AMOTL2 ALPI AKR7L AMN AMDHD2 AMPD3 AMBP AMIGO1 AKR1C4 ALDH2 AMFR AMBN AMIGO2 ALMS1 ALPP AKT2 ALDH1A1 AMOT ALDH3A1 AKT1S1
Column: JAH3-15-e050850-s002.pdf-135-AKR1B10

Genes (23): ANXA4 ANPEP ANG ANKRD54 ANXA1 ANK2 ANXA11 ANGPTL1 ANXA3 ANXA2 ANGPTL2 ANGPTL3 AMY2B ANGPTL4 ANKRA2 ANGPT2 ANXA10 ANKMY2 AOC1 AOC3 ANGPTL7 ANXA5 ANGPT1
Column: JAH3-15-e050850-s002.pdf-136-AMY2A

Genes (24): APOD AREG APOB APOC1 APCS APPL2 APOA2 ARAF AP2B1 APOM APBB1IP AP3S2 APOE APOL1 APP APOBR AP3B1 APOF APOA1 APEX1 APOH APRT APOA4 APLP1
Column: JAH3-15-e050850-s002.pdf-137-AP1G2

Genes (24): ARG1 ARL13B ARHGEF1 ARHGEF10 ARHGEF12 ARID4B ARNT ARID3A ARHGAP45 ARHGAP1 ARMCX2 ARHGAP30 ARSA ARL2BP ARHGAP5 ART5 ARFIP1 ARHGAP25 ARTN ARSB ARG2 BMAL1 ART3 ARHGEF5
Column: JAH3-15-e050850-s002.pdf-138-ARF6

Genes (24): ATP6V1F ATP5PO ATP5IF1 ASAH2 ATG4A ATP1B2 ASGR1 ATOX1 ATP2B4 ATP1B1 ASPN ATP5F1D ATP1B4 ASGR2 ATF2 ASRGL1 ATP6V1D ASPSCR1 ATG16L1 ATF4 ATP6V1G1 ATP1B3 ASS1 ATP6AP2
Column: JAH3-15-e050850-s002.pdf-139-ASAH1

Genes (24): ATRN B4GALT1 BACH1 AXL B2M BABAM1 AZI2 BAIAP2 BAG3 BAG6 ATXN2 ATXN3 B3GAT3 B4GAT1 ATXN2L BACC1 BAMBI BAG4 AZU1 ATRAID B3GNT7 ATXN10 BANK1 AXIN1
Column: JAH3-15-e050850-s002.pdf-140-ATP6V1G2

Genes (24): BCAT2 BCR BIN2 BGLAP BCAT1 BCAM BCL2 BCL2L15 BLMH BCHE BCL7A BAX BIRC2 BCL7B BCL2L1 BID BHMT2 BGN BHLHE40 BEX3 BECN1 BCAN BCL2L11 BDNF
Column: JAH3-15-e050850-s002.pdf-141-BATF

Genes (23): BMPER BNIP2 BRAP BRD1 BPIFB1 BLOC1S3 BSG BLOC1S2 BRK1 BRD2 BRSK2 BRD3 BMP4 BPIFA2 BRME1 BNIP3L BLVRB BMP6 BOC BPIFB2 BMP10 BOLA1 BRDT
Column: JAH3-15-e050850-s002.pdf-142-BLNK

Genes (21): BTLA BTN2A1 C2 C2CD2L C1QA C1QTNF9 BST1 C1S C1QBP BTN3A2 C1QTNF6 C1QTNF5 BST2 BTN1A1 C1QL2 C1R C1RL BTC BTD C1QTNF1 C1GALT1C1
Column: JAH3-15-e050850-s002.pdf-143-BSND

Genes (22): CA4 CA11 CA12 C4BPB C8B CA2 CA13 CACNB1 CA14 CA1 CA8 CABP2 C9 CA3 CA7 CACNA1C C5 CA6 C7 CA9 CACNA1H CA5A
Column: JAH3-15-e050850-s002.pdf-144-C3

Genes (24): CALCA CALY CASP2 CASP1 CALCOCO1 CALB1 CAPG CACYBP CALB2 CAMKK1 CASP4 CAPN3 CALCOCO2 CAMSAP1 CASP3 CADPS CAMLG CALCB CASC3 CARHSP1 CASP10 CAPS CANT1 CASP7
Column: JAH3-15-e050850-s002.pdf-145-CACNB3

Genes (24): CCDC134 CCL16 CCL19 CBX2 CCAR2 CC2D1A CCDC80 CCL2 CCL17 CASQ2 CAT CCDC28A CCER2 CBLN1 CBS CCL15 CCL11 CBLN4 CCDC50 CASP9 CCL18 CCL13 CBLIF CCL14
Column: JAH3-15-e050850-s002.pdf-146-CASP8

Genes (24): CCN5 CCL21 CCL5 CCL4 CCL7 CCN1 CCS CCL22 CCL23 CCL24 CCT5 CCL27 CCND2 CCL3 CCN2 CD109 CCL25 CCN4 CCL8 CCNE1 CD101 CCL26 CCN3 CCL28
Column: JAH3-15-e050850-s002.pdf-147-CCL20

Genes (24): CD207 CD226 CD1C CD300E CD28 CD274 CD300LF CD209 CD22 CD177 CD27 CD200 CD300A CD160 CD200R1 CD164 CD276 CD248 CD244 CD2 CD300C CD163 CD164L2 CD2AP
Column: JAH3-15-e050850-s002.pdf-148-CD14

Genes (24): CD70 CD46 CD72 CD40 CD3D CD34 CD6 CD5L CD69 CD33 CD302 CD58 CD38 CD63 CD55 CD3G CD36 CD4 CD48 CD59 CD40LG CD7 CD3E CD5
Column: JAH3-15-e050850-s002.pdf-149-CD300LG

Genes (24): CDCP1 CDH22 CD79B CDC42BPB CD86 CDC25A CD8A CD83 CDC27 CDH2 CDC123 CDA CD93 CDH15 CDH1 CDH17 CD84 CDAN1 CDC37 CD99L2 CD99 CD82 CD80 CDC26
Column: JAH3-15-e050850-s002.pdf-150-CD74

Genes (24): CEACAM1 CEACAM20 CDHR2 CDON CEACAM19 CEACAM16 CEACAM18 CDH4 CDHR1 CEACAM5 CDKN2D CDH6 CDH5 CDH3 CEACAM6 CEACAM21 CDK5RAP3 CEACAM3 CDSN CDHR5 CDKL5 CDK1 CDNF CDKN1A
Column: JAH3-15-e050850-s002.pdf-151-CDH23

Genes (24): CETN2 CEP43 CENPF CELA3A CEMIP2 CELA2A CEP350 CES2 CEP112 CES1 CEBPA CEP164 CERT1 CPAP CEBPB CELSR2 CEND1 CEP170 CEP85 CEP290 CEP20 CES3 CETN3 CEP152
Column: JAH3-15-e050850-s002.pdf-152-CEACAM8

Genes (23): CHM CHGA CHI3L1 CHCHD10 CHMP1A CFP CGREF1 CFHR5 CFD CGA CHIT1 CFH CGN CHL1 CHAD CHAC2 CHCHD6 CFC1 CFHR4 CFHR2 CHGB CFI CHEK2
Column: JAH3-15-e050850-s002.pdf-153-CFB

Genes (23): CLEC14A CLEC10A CLEC11A CLEC1A CLEC1B CLEC3B CKAP4 CHRDL2 CLASP1 CIAPIN1 CKB CLEC2L CLEC4A CLC CLEC12A CILP CHRDL1 CHRM1 CINP CIRBP CLEC4C CIT CHP1
Column: JAH3-15-e050850-s002.pdf-154-CHMP6

Genes (24): CLIP2 CLINT1 CLSTN3 CLU CLEC6A CMC1 CLPP CLEC7A CLMP CLEC4M CLPS CLSTN2 CLSTN1 CLNS1A CLEC4G CLGN CMIP CNDP1 CLSPN CLTA CLUL1 CLIC5 CLEC5A CNGB3
Column: JAH3-15-e050850-s002.pdf-155-CLEC4D

Genes (24): CNTN2 CNTN5 CNST COL28A1 COL24A1 COL2A1 COL4A4 CNTN3 COL5A1 CNTNAP4 CNPY4 CNPY2 CNTNAP2 COL18A1 COCH COL6A3 CNTN1 COL9A1 COL15A1 COL4A1 CNTN4 CNTF COL3A1 COL1A1
Column: JAH3-15-e050850-s002.pdf-156-CNP

Genes (24): CPQ COX6B1 CPTP CORO1A CPA4 CPB2 COX5B COMMD1 CPE COQ7 COPE CPM CPB1 CPLX2 COMP COMMD9 CPA2 CPA1 COLEC12 CORO6 CPOX COPB2 CPPED1 COMT
Column: JAH3-15-e050850-s002.pdf-157-COL9A2

Genes (24): CREB3 CRTAM CR2 CR1 CRISP2 CPXM2 CRADD CRACR2A CRHR1 CRIM1 CRTAP CRH CRLF1 CRELD2 CREG1 CRTAC1 CRELD1 CPXM1 CRKL CREBZF CRHBP CRISP3 CRIP2 CRNN
Column: JAH3-15-e050850-s002.pdf-158-CPVL

Genes (24): CST5 CSPG4 CSF2 CRYZL1 CSF3R CSRP3 CSF1 CSF2RA CSNK2A1 CSH1 CSDE1 CST7 CSF1R CRYM CRYGD CSF3 CST6 CRYBB1 CSPG5 CSF2RB CRYBB2 CST3 CSNK1D CST1
Column: JAH3-15-e050850-s002.pdf-159-CRX

Genes (23): CTSC CTNNA1 CTRC CXADR CTRL CX3CL1 CWC15 CTSO CTHRC1 CTSD CTF1 CTBS CTSF CTSB CTLA4 CTSV CTSH CTRB1 CUZD1 CTSZ CTSS CTSL CTSE
Column: JAH3-15-e050850-s002.pdf-160-CSTB

Genes (24): CYTH3 CYB5R2 CXCL11 CXCL16 DAAM1 DAPK2 CXCL10 CXCL8 DAG1 CYB5A CXCL14 DARS1 CXCL13 DAND5 DAPP1 CXCL12 CXCL3 CXCL6 CXCL17 CXCL5 CYP24A1 CXCL9 DAB2 CYTL1
Column: JAH3-15-e050850-s002.pdf-161-CXCL1

Genes (24): DCTN6 DDHD2 DCDC2C DCUN1D2 DBN1 DCTD DCBLD2 DDI2 DDA1 DCXR DDR1 DCTPP1 DDC DBNL DCUN1D1 DDT DDAH1 DCTN2 DCLRE1C DCC DBI DCN DCTN1 DDX1
Column: JAH3-15-e050850-s002.pdf-162-DBH

Genes (20): DGKA RIGI DECR1 DHPS DFFA DIPK1C DKK1 DIABLO DEFB116 DEFB118 DIPK2B DGKZ DDX4 DDX39A DENND2B DHODH DENR DGCR6 DHRS4L2 DDX53
Column: JAH3-15-e050850-s002.pdf-163-DDX25

Genes (24): DNAJB1 DNAJB14 DLGAP5 DLL1 DMP1 DNAJB2 DNM1 DNAJB8 DNAJA1 DNAJA4 DNM3 DKK4 DNAJC6 DLG4 DLL4 DLK1 DKKL1 DNAJA2 DNAJC9 DMD DNAJB6 DNER DNAJC21 DNLZ
Column: JAH3-15-e050850-s002.pdf-164-DKK3

Genes (24): DOCK9 DSG2 DTX2 DPEP2 DTD1 DSC2 DPEP1 DPP10 DPP4 DRG2 DPP7 DPY30 DTNB DNPH1 DOC2B DPT DPP6 DSG4 DSCAM DNPEP DRAXIN DSG3 DOK1 DOK2
Column: JAH3-15-e050850-s002.pdf-165-DNMBP

Genes (22): ECSCR DYNLT1 DTYMK DYNLT3 DUOX2 EDF1 EDEM2 ECM1 EDIL3 DYNC1H1 EDA2R EDAR ECE1 EDDM3B ECI2 ECHS1 EBAG9 ECHDC3 DXO DUT DUSP3 DUSP29
Column: JAH3-15-e050850-s002.pdf-166-DTX3

Genes (24): EGF EEF1D EIF4B EIF2AK3 EGFL7 DRC8 EIF4EBP1 EDNRB EFCAB14 EIF4G1 EIF2AK2 EFNA1 EIF2S2 EHD3 EFNB2 EFEMP1 EFNA4 EIF1AX EGFR EFHD1 EGFLAM EIF4E EGLN1 EHBP1
Column: JAH3-15-e050850-s002.pdf-167-EDN1

Genes (24): ELAVL4 ENPP6 ENOX2 ENTPD5 ENPP5 EIF5 ENTPD6 ENPEP ELOA ENDOU ENTPD2 ENG ENO2 ELAC1 ENOPH1 ELN ENSA ENO1 ENPP7 ELOB ENAH EIF5A ENO3 ENPP2
Column: JAH3-15-e050850-s002.pdf-168-EIF4G3

Genes (24): ERBB4 EPB41L5 EPS8L2 EPHB4 EPPK1 EREG EPHA1 EP300 EPCAM ERBB2 EPHB6 EPHA2 ERBB3 ERMAP ERCC1 EPHA4 EPGN EPO ERBIN EPHA10 ERC2 ERI1 EPHX2 EPN1
Column: JAH3-15-e050850-s002.pdf-169-ENTR1

Genes (23): ESYT2 F2 ESR1 F12 F11R EVPL F9 ERP29 ERP44 F13B F7 EZR F10 ESAM F11 EVI2B EXTL1 F2R F3 EXOSC10 ESPL1 EVI5 ESM1
Column: JAH3-15-e050850-s002.pdf-170-ERN1

Genes (24): FABP9 FABP6 FAM20A FARSA FAM3B FABP4 FBLN2 FAP FAM13A FABP3 FAS FAM3C FBN2 FCAMR FABP5 FASLG FAM171B FCAR FBP1 FAM171A2 FADD ARB2A FAM3D FABP2
Column: JAH3-15-e050850-s002.pdf-171-FABP1

Genes (24): FGF20 FCGR2A FCER2 FCN2 FDX2 FGD3 FGF12 FCGR3B FCRL5 FCGR2B FGA FEN1 FCRL2 FCRL1 FGF16 FCRLB FES FDX1 FGF2 FCN1 FCRL3 FCRL6 FGF19 FETUB
Column: JAH3-15-e050850-s002.pdf-172-FCER1A

Genes (24): FKBP7 FIS1 FGF7 FGFBP1 FKBP4 FGFBP2 FLI1 FGF3 FGF9 FGL1 FGF5 FHIT FGF23 FHIP2A FGFR2 FGF6 FGFR4 FKBP14 FH FKBP1B FGR FKBP5 FKBPL FGFBP3
Column: JAH3-15-e050850-s002.pdf-173-FGF21

Genes (24): FMNL1 FST FOSB FRZB FOXO3 FLT3 FOXJ3 FLT1 FLT4 FMR1 FLT3LG FOS FNTA FRMD7 FSHB FOLR2 FNDC1 FSTL1 FOLH1 FOXO1 FN1 FOLR1 FOLR3 FRMD4B
Column: JAH3-15-e050850-s002.pdf-174-FLRT2

Genes (23): GAL FUT1 FZD10 FZD8 FUOM GAGE2A GAD2 FYB1 FUCA1 FUT8 GABARAPL1 GADD45B FXN GABRA4 GALNT10 FXYD5 GABARAP GALNT2 GADD45GIP1 FURIN FUS GAD1 FTCD
Column: JAH3-15-e050850-s002.pdf-175-FSTL3

Genes (24): GAST GCG GAPDH GBP6 GAS2 GBP1 GBP4 GAMT GART GALNT7 GATA3 GBA1 GAS6 GALNT5 GCC1 GCLM GASK1A GCHFR GCNT1 GC GDF15 GDF2 GBP2 GATD3
Column: JAH3-15-e050850-s002.pdf-176-GALNT3

Genes (24): GFRA3 GFOD2 GHRL GIGYF2 GFAP GFRA2 GIMAP7 GH2 GFRAL GFER GET3 GIP GIMAP8 GGH GH1 GGCT GFRA1 GID8 GHR GHRHR GGACT GGT5 GGA1 GGT1
Column: JAH3-15-e050850-s002.pdf-177-GDNF

Genes (24): GJA8 GLP1R GIT1 GLA GLT8D2 GM2A GLOD4 GMPR GIPC3 GLO1 GLRX GLYR1 GMFG GIPR GNE GMPR2 GLRX5 GNPDA1 GLB1 GNGT1 GLI2 GNLY GNAS GKN1
Column: JAH3-15-e050850-s002.pdf-178-GIPC2

Genes (24): GOT1 GOPC GPKOW GPR158 GOLGA3 GPNMB GP5 GPIHBP1 GPD1 GP2 GPA33 GPR37 GOLM2 GP1BA GPR15LG GPRC5C GPI GP1BB GPC1 GP6 GPR101 GORASP2 GPC5 GPHA2
Column: JAH3-15-e050850-s002.pdf-179-GNPDA2

Genes (24): GSR GSTM4 GSN GUCY2C GUSB GRIN2B GTPBP2 GRN GSTT2B GSTP1 GTF2IRD1 GRHPR GSAP GUK1 GRK5 GRPEL1 GRSF1 GSTA3 GRIK2 GUCA2A GYS1 GSTA1 GZMA GRP
Column: JAH3-15-e050850-s002.pdf-180-GRAP2

Genes (23): HDGF GZMH HDGFL2 HARS1 HDDC2 HDAC8 HBZ HEPACAM2 HBQ1 HEXIM1 H2AP HAVCR1 HCLS1 HGF HEPH HBEGF HAO1 HEBP1 HAGH HDAC9 HEG1 HADH HAVCR2
Column: JAH3-15-e050850-s002.pdf-181-GZMB

Genes (21): HIP1R HIF1A HMGCL HNMT HMCN2 HIP1 HPCAL1 HMMR HMBS HPGDS HHEX HMGCS1 HMOX1 HMOX2 HK2 HJV HGS HNRNPK HPSE HNF1A HNRNPUL1
Column: JAH3-15-e050850-s002.pdf-182-HGFAC

Genes (24): HSDL2 HSP90B1 HYOU1 HSD11B1 HSPA1A HSD17B3 HRC HS3ST3B1 HYAL1 HS6ST2 HSPB6 HSBP1 ICAM1 HSPA2 HTRA2 HSPB1 HTR1A HSPG2 HS6ST1 HS1BP3 HTR1B HSD17B14 ICA1 HRG
Column: JAH3-15-e050850-s002.pdf-183-HRAS

Genes (24): IDO1 ICOSLG ICAM3 ICAM5 IFI30 IFIT1 IFNLR1 IDS IGDCC4 IDI2 IDUA IFNAR1 IGBP1 IFNL2 IFT20 IFNG IGDCC3 IFNGR2 IFNGR1 IFNW1 IFIT3 ICAM4 ID4 IFNL1
Column: JAH3-15-e050850-s002.pdf-184-ICAM2

Genes (22): IGFBPL1 IKZF2 IGFBP4 IL10RB IGHMBP2 IGFL4 IGSF3 IL10 IGF2R IGSF9 IGF2BP3 IGSF21 IL11 IGFBP2 IKBKG IL10RA IGFBP7 IGFBP1 IGSF8 IGLON5 IGFBP6 IGFBP3
Column: JAH3-15-e050850-s002.pdf-185-IGF1R

Genes (24): IL18BP IL17C IL12RB1 IL18R1 IL16 IL18RAP IL13RA2 IL15RA IL13 IL1RAP IL17RB IL17RA IL1B IL17A IL1R2 IL15 IL17F IL19 IL13RA1 IL17D IL18 IL1R1 IL12RB2 IL1A
Column: JAH3-15-e050850-s002.pdf-186-IL12B

Genes (24): IL31 IL36A IL32 IL20 IL31RA IL34 IL2 IL36R IL1RN IL2RA IL3RA IL2RB IL2RG IL3 IL22RA1 IL25 IL20RA IL20RB IL21R IL33 IL24 IL22 IL36G IL4
Column: JAH3-15-e050850-s002.pdf-187-IL1RL1

Genes (24): INSL4 ING1 IMPG1 IMPA1 IL7 IL5RA IMMT INPPL1 IL9 INHBB ILKAP INHBC INSL5 INPP1 IMPACT INSL3 IL7R IL5 INPP5J IL6 INSR INPP5D IL6R IL6ST
Column: JAH3-15-e050850-s002.pdf-188-IL4R

Genes (24): ISLR2 ITGB7 IRAK4 ISM2 ITGB6 ITGB2 IST1 ITGBL1 IQGAP2 ITGB1 ITGB1BP2 ITGAL IRAK1 ITGAM ISM1 ITGA5 ITGA11 ITGA6 ITGAX ITGB1BP1 ITGAV IRAG2 ITGA2 ITGB5
Column: JAH3-15-e050850-s002.pdf-189-IPCEF1

Genes (24): ITPA ITPR1 KDM3A KCTD5 KAZN ITM2A JAM3 JCHAIN ITIH4 JMJD1C IZUMO1 JUN ITIH3 ITIH5 KCNIP4 KCNC4 KDR ITPRIP KEL KAZALD1 JPT2 IVD JAM2 KCNH2
Column: JAH3-15-e050850-s002.pdf-190-ITIH1

Genes (24): KLK11 KIRREL2 KIR3DL2 KIF1C KIAA0319 KIAA1549L KLK10 KLF4 KIF20B KIR2DS4 KLHL41 KHK KIAA1549 KIT KIR2DL3 KIFBP KIAA2013 KIR2DL2 KITLG KIF22 KIR3DL1 KLB KLK1 KIRREL1
Column: JAH3-15-e050850-s002.pdf-191-KHDC3L

Genes (24): KLK7 KLK13 KYNU KLKB1 L1CAM KLK8 KLK15 KLRK1 KRT6C KRT18 KRT5 KLK6 KLRF1 KLK14 KLRD1 KLK4 KLRC1 KLRB1 KYAT1 KRT14 KRT17 KRT19 KRT8 KLK3
Column: JAH3-15-e050850-s002.pdf-192-KLK12

Genes (24): LAMP2 LAP3 LAMP1 LCN2 LAT LCN15 LAT2 LAMB1 LBR LARP1 LATS1 LAMP3 LBP LAIR2 LACTB2 LCAT LAMA1 LAG3 LACRT LAMTOR5 LAIR1 LCP1 LAMA4 LAYN
Column: JAH3-15-e050850-s002.pdf-193-L3HYPDH

Genes (23): LGMN LILRA2 LGALS1 LGALS8 LDLRAP1 LGALS3 LEFTY2 LEP LIFR LILRA3 LELP1 LGALS9 LHPP LETM1 LHB LEO1 C6orf58 LEPR LIF LGALS3BP LECT2 LGALS4 LILRA4
Column: JAH3-15-e050850-s002.pdf-194-LDLR

Genes (24): LONP1 LRCH4 LILRB2 LPL LPO LMNB1 LILRB4 LILRA6 LRFN2 LRIG3 LPP LRP11 LRP1 LMOD1 LRIG1 LRG1 LMNB2 LRP2 LILRB5 LIPF LMOD2 LILRB1 LPA LPCAT2
Column: JAH3-15-e050850-s002.pdf-195-LILRA5

Genes (24): LTBP3 LTBP2 LXN LTB LUZP2 LY75 LRRN1 LTA LY6D LRRC59 LTO1 LRRC37A2 LTA4H LRTM2 LRRC25 LRPAP1 LSP1 LRRFIP1 LY9 LRTM1 LSM1 LTBR LRRC38 LSM8
Column: JAH3-15-e050850-s002.pdf-196-LRP2BP

Genes (24): LYN LYSMD3 MANF LYPLA2 LYZL2 LYPD8 MAGED1 LZTFL1 MAD1L1 MAN2B2 LYPD1 MANSC1 MAMDC2 MAEA LYPD3 MAMDC4 LYAR MAG MANSC4 LYVE1 MANEAL MAGEA3 MAN1A2 M6PR
Column: JAH3-15-e050850-s002.pdf-197-LY96

Genes (24): MBL2 MAPKAPK2 MAP2 MAP4K5 MATN2 MATN3 MCEMP1 MAX MAP2K6 MARS1 MAP3K5 MAPRE3 MCFD2 MB MAP1LC3B2 MCAM MARCO MAVS MCEE MAPT MAPK13 MASP1 MAP2K1 MAPK9
Column: JAH3-15-e050850-s002.pdf-198-MAP1LC3A

Genes (24): SAXO6 MEPE MELTF MET MESD MFAP3L MDK MDH1 MEP1A METAP1 MEGF10 MEP1B MED21 METAP2 MFAP3 C1orf56 METAP1D MEGF11 MFAP4 MEGF9 MECR MED18 MERTK MDGA1
Column: JAH3-15-e050850-s002.pdf-199-MCTS1

Genes (23): MIF MINDY1 MLLT1 MME MMP13 MGLL MINK1 MMP8 MKI67 MITD1 MMP3 MLN MMP9 MILR1 MMP1 MMP15 MMP7 MMP10 MIA MGMT MMP12 MICALL2 MFGE8
Column: JAH3-15-e050850-s002.pdf-200-MFAP5

Genes (23): MRPL24 MPRIP MORC3 MN1 MOG MRPS16 MPIG6B MRI1 MRC1 MRPL28 MORF4L2 MPI MORF4L1 MORN4 MRPL58 MSLN MRPL46 MNAT1 MOCS2 MPHOSPH8 MNDA MPO MRPL52
Column: JAH3-15-e050850-s002.pdf-201-MMUT

Genes (24): MTPN MTUS1 MST1 MSRA MTR MUC13 MYBPC2 MYCBP2 MTHFSD MTHFD2 MTSS2 MXRA8 MSR1 MSTN MYH4 MTDH MYBPC1 MTIF3 MTSS1 MUCL3 MVK MUC2 MUC16 MYDGF
Column: JAH3-15-e050850-s002.pdf-202-MSMB

Genes (24): MYH9 NAA10 NAP1L4 MZB1 NAMPT NAGK MYOM3 MYL3 MYO6 MYL1 MYOC NAAA MYO9B MYL6B NAGA MYOM1 MYL4 MYOM2 NACC1 NAGPA MZT1 MYL11 NAA80 NADK
Column: JAH3-15-e050850-s002.pdf-203-MYH7B

Genes (24): NCAM2 NDRG1 NECAP2 NCR1 NDUFB7 NCR3LG1 NCAN NCF2 NECTIN1 NARS1 NCK2 NBL1 NDUFA5 NCS1 NEB NCLN NEDD4L NBN NECTIN2 NCAM1 NEDD9 NDST1 NDUFS6 NECTIN4
Column: JAH3-15-e050850-s002.pdf-204-NAPRT

Genes (24): NGRN NID2 NFASC NHLRC3 NFAT5 NGFR NFKBIE NFKB2 NFE2 NEXN NEK7 NELL2 NFU1 NFYA NELL1 NENF NFKB1 NFIC NFATC1 NFATC3 NGF NEO1 NFX1 NID1
Column: JAH3-15-e050850-s002.pdf-205-NEFL

Genes (24): NMT1 NPDC1 NPC2 NPHS2 NIT2 NOS1 NME3 NMNAT1 NOTCH3 NLGN2 NPL NOMO1 NLGN1 NPPB NMRK2 NOP56 NPHS1 NME1 NOTCH2 NOTCH1 NOS3 NOS2 NMI NIT1
Column: JAH3-15-e050850-s002.pdf-206-NINJ1

Genes (23): NT5C1A NPTN NTF3 NPTX2 NRGN NPTX1 NRCAM NT5C NRN1 NPTXR NTRK3 NT5C3A NUB1 NSFL1C NT5E NPR1 NTRK2 NRXN3 NRP1 NRP2 NPY NRTN NTF4
Column: JAH3-15-e050850-s002.pdf-207-NPPC

Genes (24): OBP2B OCLN OGN NXPH1 OGFR NUMB NXPH3 NUDT2 OMD NUP50 ODAM NUDT15 OFD1 NUDT16 NUDT10 NUDT5 OMG NUCB2 OLR1 OGA NUDC OGT OLFM4 NXPE4
Column: JAH3-15-e050850-s002.pdf-208-NUBP1

Genes (24): OSTN PACS2 OTOA PADI4 OTUD6B OXCT1 OSCAR PAFAH2 PAEP PAIP2B OPTC OSMR OPHN1 OSM PAG1 P4HB PAFAH1B3 ORM1 OSBPL2 PADI2 OPLAH OXT OTUD7B PAGR1
Column: JAH3-15-e050850-s002.pdf-209-OMP

Genes (24): PCBP2 PBK PALM PCDH12 PAPPA PCDH9 PCDH1 PARP1 PCARE PARD3 PCNA PALM2AKAP2 PAM PCBD1 PCDH7 PCDH17 PCDHB15 PARK7 PALLD PAXX PBLD PALM3 PBXIP1 PAMR1
Column: JAH3-15-e050850-s002.pdf-210-PAK4

Genes (24): PDCD6 PDIA3 PDE1C PDP1 PDGFRB PCYT2 PDIA4 PDCL2 PDCD5 PDCD1 PDAP1 PDLIM5 PDE5A PDLIM7 PDGFB PDCD1LG2 PDRG1 PDIA5 PDGFRA PCSK9 PDIA2 PDE4D PDGFC PDGFA
Column: JAH3-15-e050850-s002.pdf-211-PCSK7

Genes (24): PFDN6 PFDN4 PEAR1 PECAM1 PF4 PGLYRP1 PFDN2 PDZD2 PGA4 PFKFB2 PGR PHLDB1 PER3 PGM2 PECR PENK PEBP1 PGD PHACTR2 PGLYRP2 PGLYRP4 PDZK1 PEPD PGF
Column: JAH3-15-e050850-s002.pdf-212-PDXDC1

Genes (24): PLA2G4A PIKFYVE PITHD1 PLA2G7 PLA2G2A PHYKPL PIGR PLAT PIK3AP1 PKN3 PLA2G15 PHOSPHO1 PILRB PILRA PINLYP PKD2 PI16 PI3 PLA2G1B PIBF1 PKD1 PKLR PLA2G10 PIK3IP1
Column: JAH3-15-e050850-s002.pdf-213-PHLDB2

Genes (24): PLXNA4 PM20D1 PLTP PNLIP PLSCR3 PNLIPRP1 PMS1 PNLIPRP2 PLPBP PLIN3 PLXNB2 PLXDC2 PLEKHO1 PLCB1 PLG PMM2 PLIN1 PLXNB3 PLB1 PLAUR PLCB2 PMVK PLXDC1 PMCH
Column: JAH3-15-e050850-s002.pdf-214-PLAU

Genes (24): POLR2F PPP1CC PODXL PPIF PON2 PPBP PODXL2 POF1B PNMA2 PPM1A PPM1F PPIB PPL PON3 PPP1R12A PON1 PPIE PPM1B PPCDC POSTN PPME1 POMC PNPT1 POLR2A
Column: JAH3-15-e050850-s002.pdf-215-PNMA1

Genes (24): PRAME PRDX3 PRDX2 PREB PPP2R5A PRELP PPP1R14D PRDX1 PPP1R2 PRAP1 PRKAB1 PPP1R9B PRDX6 PRDX5 PRC1 PPT1 PQBP1 PPY PPP3R1 PRG2 PPP1R14A PRKAG3 PRCP PRG3
Column: JAH3-15-e050850-s002.pdf-216-PPP1R12B

Genes (24): PRKCQ PRKD2 PRSS8 PRUNE2 PRSS53 PRSS2 PRR4 PRL PRR5 PROC PRKG1 PRSS27 PRSS22 PRTN3 PROCR PRND PROK1 PRKAR2A PROS1 PRTFDC1 PRKRA PSAP PRRT3 PRTG
Column: JAH3-15-e050850-s002.pdf-217-PRKAR1A

Genes (24): PSTPIP2 PTN PSPN PSMG4 PTH PSIP1 PSMA1 PTP4A3 PSMG3 PSMC3 PSG1 PTEN PTGDS PSRC1 PSMD5 PSME2 PSMD1 PTGR1 PTGES2 PSME1 PTK7 PSCA PSMD9 PTH1R
Column: JAH3-15-e050850-s002.pdf-218-PSAPL1

Genes (24): QDPR PTPRN2 PTPRC PXN PTPRS PVALB PTTG1 PTRHD1 PTPRK PXDNL PTPRH PTPN9 PTX3 PZP PTPRM PTPRZ1 PTPRB PTPRR PYDC1 PTPN6 PVR PTS PYY PTPRF
Column: JAH3-15-e050850-s002.pdf-219-PTPN1

Genes (24): RAB3GAP1 RAB2B RAB27B RANBP1 RAB33A QSOX1 RABEP1 RAB37 RANBP2 RAC3 RAB10 RABEPK RAB6B RAB39B RAB6A RAB44 RAD23B RANGAP1 RAB11FIP3 RAP1A RALY RABGAP1L RAD51 RALB
Column: JAH3-15-e050850-s002.pdf-220-QPCT

Genes (24): REEP4 RBPMS2 REG1B RBM25 REG1A RBPMS RBP5 RBP2 RECK RASSF2 RBFOX3 RCOR1 RARRES2 RARRES1 RBP1 REG3A RBP7 RBM17 RBM19 REG3G RBKS RCC1 RASA1 RASGRF1
Column: JAH3-15-e050850-s002.pdf-221-RAPGEF2

Genes (24): RICTOR RELB RGMA RILPL2 RILP REXO2 RHOC RGS8 REN RFC4 RET RGS10 RETN RELT REPS1 RLN2 RGCC RNASE1 RGMB REST RGL2 RIDA RLN1 RIPK4
Column: JAH3-15-e050850-s002.pdf-222-REG4

Genes (24): RNASE6 RNASET2 ROBO2 RNF168 RNF4 RP2 ROBO4 RPL14 RPGR ROR1 RNASEH2A RNF43 RNF31 RNASE3 RNF41 RRM2 ROBO1 RNASE4 RNF5 RNF149 RRAS RPA2 RPS10 RPE
Column: JAH3-15-e050850-s002.pdf-223-RNASE10

Genes (24): RSPO3 S100A11 RSPO1 SAP18 RTN4R RRP15 SAFB2 RTBDN S100A12 S100A16 S100A13 RTKN2 S100A14 S100P S100A4 S100G RUVBL1 SAA4 SAG RWDD1 RYR1 S100A3 SAMD9L RTN4IP1
Column: JAH3-15-e050850-s002.pdf-224-RRM2B

Genes (24): SCLY SCGB1A1 SCN2B SCAMP3 SAT1 SCARB2 SCIN SART1 SAT2 SCGB3A2 SCN3A SCGN SCG2 SCGB3A1 SCARF1 SCARA5 SCN3B SBSN SCGB2A2 SCARF2 SCN2A SATB1 SCARB1 SCG3
Column: JAH3-15-e050850-s002.pdf-225-SARG

Genes (24): SCPEP1 SCP2 SCRG1 SDC1 SEC31A SDCCAG8 SEMA4C SEMA4D SCT SEMA3F SDHB SEL1L SEMA6C SELENOP SELPLG SCRIB SDC4 SEMA7A SEMA3G SDK2 SCRN1 SELE SELL SELP
Column: JAH3-15-e050850-s002.pdf-226-SCN4B

Genes (24): SERPINB5 SERPINA3 SERPINA4 SERPIND1 SERPINA12 SERPINA5 SERPINB1 SERPING1 SERPINA7 SERPINF1 SERPINB9 SERPINC1 SERPINE1 SERPINA6 SERPINE2 SERPINA9 SEPTIN9 SEPTIN8 SERPINA11 SERPINF2 SERPINB8 SERPINA1 SEPTIN7 SERPINB6
Column: JAH3-15-e050850-s002.pdf-227-SEPTIN3

Genes (24): SFTPA1 SFRP4 SH2B3 SF3B4 SEZ6 SFTPD SERPINI2 SEZ6L SETMAR SH3BP1 SH3GL3 SGSH SHD SH2D1A SHC1 SFRP1 SESTD1 SERPINI1 SH3GLB2 SEZ6L2 SFTPA2 SHH SHBG SH3BGRL2
Column: JAH3-15-e050850-s002.pdf-228-SERPINH1

Genes (24): SIGLEC10 SLAMF1 SIRT1 SIAE SIL1 SIT1 SHPK SKIC2 SIRT2 SIGLEC6 SIGLEC5 SIGLEC1 SHMT1 SLAMF6 SIRPB1 SLA2 SIGLEC7 SIGLEC15 SKAP1 SIRPA SKAP2 SIGLEC8 SIGLEC9 SIRT5
Column: JAH3-15-e050850-s002.pdf-229-SHISA5

Genes (24): SMAD1 SLC13A1 SLIT2 SLURP1 SLITRK6 NHERF1 SLC4A1 SLC34A3 SLK SLAMF8 SLIRP SLC39A5 SLC27A4 SLC28A1 NHERF2 SLITRK2 SLC16A1 SLC39A14 SLC1A4 SLITRK1 SLC44A4 SLMAP SLC12A2 SLC51B
Column: JAH3-15-e050850-s002.pdf-230-SLAMF7

Genes (24): SMTN SMPD1 SNED1 SMPD3 SNRPB2 SNX18 SMNDC1 SMAD5 SNAPIN SNAP29 SNCG SMC3 SMPDL3B SMAD3 SNU13 SNAP23 SNAP25 SMPDL3A SNX15 SMS SMOC1 SNCA SMARCA2 SMOC2
Column: JAH3-15-e050850-s002.pdf-231-SMAD2

Genes (23): SNX5 SPESP1 SPAG1 SORD SPARCL1 SNX9 SOD3 SPINK2 SORCS2 SOX2 SPINK6 SOD2 SOX9 SPINK5 SPINK4 SOST SORT1 SPARC SOWAHA SPINK1 SPART SORBS1 SOD1
Column: JAH3-15-e050850-s002.pdf-232-SNX2

Genes (24): SRP14 SRPK2 SPTBN2 SPRED2 SPOCK1 SRPX SPINT2 SPINT1 SPRR1B SSB SPP1 SSC4D SPON2 SPRY2 SPRR3 SPON1 SSH3 SSBP1 SRC SSC5D SPINT3 SSNA1 SPTLC1 SPRING1
Column: JAH3-15-e050850-s002.pdf-233-SPINK8

Genes (24): STIP1 STAU1 ST8SIA1 STX3 STAM STX7 STAT5B STAT2 STEAP4 STX6 STK24 STX4 STX1B STC1 STK4 ST3GAL1 STOML2 STX5 ST6GAL1 STK11 STX16 STAMBP STC2 STAB2
Column: JAH3-15-e050850-s002.pdf-234-ST13

Genes (24): SYTL4 SUOX TACC3 TADA3 SULT1A1 SUGT1 SULT2A1 SUSD2 TACSTD2 STXBP1 SUSD5 SYNGAP1 SYT1 STXBP3 SUMF2 SYAP1 TAB2 SUSD4 SV2A SUMF1 TAFA5 SWAP70 SUGP1 SUSD1
Column: JAH3-15-e050850-s002.pdf-235-STX8

Genes (23): TAX1BP1 TBC1D17 TALDO1 TCTN3 TANK TCN2 TCOF1 TCN1 TARM1 TBC1D23 TCP11 TBCB TCL1B TBL1X TBR1 TDO2 TBC1D5 TBCC TAP1 TARBP2 TBCA TCL1A TARS1
Column: JAH3-15-e050850-s002.pdf-236-TAGLN3

Genes (24): TGFA TERF1 TFF2 TEK TFF1 CIMIP4 TFAP2A TFF3 TFRC TET2 TEF TGFB1 TGFB2 TGFBR2 TGFBR3 TGM2 TFPI2 TGFBI TDRKH TFPI TGFBR1 TEX101 TG TF
Column: JAH3-15-e050850-s002.pdf-237-TDP1

Genes (24): THY1 THAP12 TIMP1 TIMM8A TIMM10 TIGIT TIMD4 THSD1 TIMP3 TIGAR TINAGL1 THBD TJP3 TIA1 THPO THBS4 TIMP4 TIMP2 THBS2 THOP1 TIE1 THRAP3 THTPA TJAP1
Column: JAH3-15-e050850-s002.pdf-238-TGOLN2

Genes (24): TNC TNFAIP2 TMEM25 TIPE2 TMED8 TMEM132A TLR3 TMED4 TMCO5A TMED1 TLR1 TLR4 TNFRSF10A TMPRSS11D TNF TMEM106A TMPRSS5 TMPRSS11B TMED10 TMSB10 TNFAIP8 TLR2 TMOD4 TMPRSS15
Column: JAH3-15-e050850-s002.pdf-239-TK1

Genes (24): TNFRSF1B TNIP1 TNFRSF1A TNFSF13 TNFRSF17 TNFRSF12A TNFRSF13B TNFSF13B TNFRSF9 TNFRSF11B TNFRSF8 TNFRSF21 TNFSF11 TNFRSF4 TNFRSF6B TNFRSF10C TNFSF12 TNFSF10 TNFRSF14 TNFSF8 TNFRSF19 TNFSF14 TNFRSF13C TNFRSF11A
Column: JAH3-15-e050850-s002.pdf-240-TNFRSF10B

Genes (24): TOP1MT TPD52L2 TPM3 TPMT TP53INP1 TP53BP1 TNR TOP2B TOR1AIP1 TNNI3 TPPP2 TPK1 TPPP3 TNPO1 TPP1 TOMM20 TP53I3 TP53 TPBGL TPR TP73 TNXB TOP1 TPRKB
Column: JAH3-15-e050850-s002.pdf-241-TNN

Genes (24): TRIM21 TRIM25 TPSD1 TREML2 TSLP TRPV3 TRAF3 TREML1 TRIM24 TSC22D1 TRIM5 TRAF3IP2 TRIM26 TSHB TREH TRIAP1 TREM2 TRIM40 TPSG1 TRDMT1 TRIM58 TPT1 TRAF2 TSC1
Column: JAH3-15-e050850-s002.pdf-242-TPSAB1

Genes (24): TWF2 TTR TSPAN8 TXLNA TXK TSPAN7 TST TUBB3 TYMP TSPAN1 TXNRD1 TXN TYRO3 TSPAN15 TXNL1 UBAC1 TTN TXNDC5 TXNDC9 TXNDC15 TSPYL1 UBE2B TYRP1 TTF2
Column: JAH3-15-e050850-s002.pdf-243-TSNAX

Genes (24): USP8 VAMP8 USP47 UXS1 UPK3BL1 UPK3A USO1 UROS UNC5D UNC79 UGDH USP25 UMOD UPB1 UBQLN3 UBXN1 USP28 UROD VAMP5 UBE2Z ULBP2 UHRF2 UFD1 UNG
Column: JAH3-15-e050850-s002.pdf-244-UBE2L6

Genes (24): VIT VASP VCAM1 VIPR1 VCAN VAT1 VPS28 VEGFD VCPKMT VEGFA VPS53 VEGFB VNN1 VEGFC VSIG10L VASN VNN2 VSIG10 VPS37A VGF VMO1 VIM VPS4B VAV3
Column: JAH3-15-e050850-s002.pdf-245-VASH1

Genes (24): VSTM2B VWC2L WFDC12 VWA5A WFDC1 VWC2 VWF VWA1 WDR46 WARS1 VTI1A VTCN1 VSIG4 WASF1 WASHC3 VSIR WAS VSTM1 VSTM2L VTA1 WASL WASF3 WFDC2 VSNL1
Column: JAH3-15-e050850-s002.pdf-246-VSIG2

Genes (24): YWHAQ WWP2 ZBP1 YAP1 ZFYVE19 XG XIAP YARS1 ZCCHC8 ZBTB16 YOD1 WNT9A XCL1 YY1 WIF1 YTHDF3 ZNF174 WFIKKN2 XPNPEP2 YES1 YJU2 ZBTB17 XRCC4 ZHX2
Column: JAH3-15-e050850-s002.pdf-247-WFIKKN1

Genes (6): ZNF830 ZNRF4 ZP4 ZP3 ZNRD2 ZPR1
Column: JAH3-15-e050850-s002.pdf-248-ZNF75D

Paper: PMC13745104 (part 2 of 2)
